Paper: PMC7007734
Source: Rummagene, which extracts columns of genes from supplementary tables. Genes are given as human symbols even where the study used another organism, and not in the table's order.

Column: peerj-08-8457-s001.txt--MSD
Caption: Raw data: The amino acid sequences of SOD in soybean, Arabidopsis, Medicago truncatula and Solanum lycopersicum  Click here for additional data file
Genes (3): FSD1, FSD2, TGFBI
